Paper: PMC13398682
Source: Rummagene, which extracts columns of genes from supplementary tables. Genes are given as human symbols even where the study used another organism, and not in the table's order.

Column: PBI-9999-0-s023.xlsx-Table_S4b_RNA_samples_Long-Unnamed_1; PBI-24-5460-s023.xlsx-Table_S4b_RNA_samples_Long-Unnamed_1
Genes (19): RPS26 PSMD1 RPS15 FAU RPS19 RPS23 RPS21 HTR1E RPS18 RPS28 RPS29 RPS5 RPS25 RPS17 RPS13 RPS20 RPS27 RPS16 RPS24
